Paper: PMC5930930
Source: Rummagene, which extracts columns of genes from supplementary tables. Genes are given as human symbols even where the study used another organism, and not in the table's order.

Column: v1.xml-Table_1-Day_1
Genes (23): BPI CCL20 CCL7 CCR6 CD19 CD36 CD69 CXCL10 CXCL11 CXCL12 ENTPD1 HPRT1 IL12A IL12B IL23R IL27 IL2RA LAMP1 SOD1 TGFB1 TLR6 TNF TNFSF4

Column: v1.xml-Table_1-Day_5
Genes (24): BPI CCL2 CCL20 CCL5 CCL7 CCR3 CCR4 CD19 CD2 CD69 CD93 CD96 CXCL10 CXCL11 IL23R IL27 IL2RA KLRD1 LAG3 SOD1 TGFB1 TLR6 TLR7 TLR9

Column: v1.xml-Table_1-Day_10
Genes (24): BPI CCL20 CCL5 CD19 CD2 CD96 CSF2 CTLA4 CTSG CXCL10 CXCL11 CXCR3 FCER2 IL12A IL15 IL16 IL21 IL27 IL2RA KLRD1 LAG3 SELL SOD1 TNFRSF8

Column: v1.xml-Table_1-Unnamed_6
Genes (24): BPI CCL20 CCL5 CCL7 CD19 CD2 CD28 CD96 CSF2 CTLA4 CTSG CXCL10 CXCL11 CXCR3 FCER2 IL15 IL16 IL21 IL2RA IL7 KLRD1 LAG3 SOD1 TGFB1

Column: v1.xml-Table_1-Unnamed_8
Genes (24): BPI CCL20 CCL5 CD2 CD28 CD79A CD96 CSF2 CXCL10 CXCL11 CXCR3 FCER2 IL15 IL16 IL1B IL23R IL27 IL27RA IL6ST IL7 KLRD1 SOD1 TLR3 TLR6

Column: v1.xml-Table_3-Day_1
Genes (22): CCL2 CCL20 CCL7 CD14 CD28 CD36 CD40 CD69 CSF2RB CXCL10 CXCL11 ENTPD1 FCGR1A IFNAR2 IFNGR1 IL12B IL1B IL23R IL7R SOD1 SOD2 TGFB1

Column: v1.xml-Table_3-Day_3
Genes (17): CCL2 CCL20 CCL5 CCL7 CD14 CD69 CD93 CSF2RB CXCL10 CXCL11 IFNGR1 IL23R IL7 LAG3 SOD1 SOD2 TGFB1

Column: v1.xml-Table_3-Day_5
Genes (17): B2M CCL20 CCL5 CD28 CD40 CD69 CIITA CSF2 CSF2RB CXCL10 CXCL11 IFNGR1 IL15 IL7 LAG3 SELL SOD1

Column: v1.xml-Table_3-Day_7
Genes (18): CCL20 CCL5 CCL7 CD28 CD40 CD69 CSF2RB CXCL10 CXCL11 IFNGR1 IL23R IL7 LAG3 SELL SOD1 SOD2 TGFB1 TLR3

Column: v1.xml-Table_3-Day_10
Genes (14): CCL20 CCL5 CD14 CD28 CSF2RB CXCL10 CXCL11 IL15 IL1B IL23R IL7 SOD1 SOD2 TLR3
